Paper: PMC7925689 (part 3 of 7)
Source: Rummagene, which extracts columns of genes from supplementary tables. Genes are given as human symbols even where the study used another organism, and not in the table's order.

Column: 41467_2021_21687_MOESM8_ESM.xlsx-A_HCT116-Unnamed_17
Caption: response and subsequent changes in steady-state mRNA levels at 24 h hypoxia (Supplementary Data **5**)  Supplementary Data 5
Genes (1936): AAGAB, AASDHPPT, ABCB10, ABCC2, ABCD3, ABCE1, ABCF1, ABCF2, ABHD11, ABHD12, ABHD15, ABHD17C, ABHD3, ABHD5, ABHD6, ABRACL, ACAD8, ACADM, ACAT2, ACP2, ACSF3, ACTL6A, ACTR10, ACTR1A, ACTRT3, ACYP1, ADAM11, ADAMTS15, ADAT1, ADCK1, ADCY3, ADGRA3, ADI1, ADORA1, ADRB2, ADRM1, ADSS2, AEN, AFG2A, AFG2B, AFG3L2, AGAP6, AGK, AGPS, AHRR, AHSA1, AIFM1, AIMP2, AIRIM, AKAP5, AKIRIN1, ALDH1B1, ALG1, ALG11, ALG14, ALG6, ALKBH8, ALYREF, AMD1, AMDHD2, AMIGO3, ANAPC13, ANAPC7, ANGPT2, ANK1, ANKEF1, ANKLE1, ANKRD34A, ANKRD52, ANO5, ANXA1, ANXA10, ANXA7, AOPEP, AP3M2, AP4S1, AP5B1, AP5M1, AP5S1, API5, APTX, AREL1, ARFRP1, ARHGAP44, ARHGDIA, ARHGEF26, ARIH2, ARL13B, ARL16, ARL4A, ARMC6, ARMC7, ARPC5L, ARSB, ASAH1, ASB13, ASB6, ASF1A, ASF1B, ASNSD1, ASRGL1, ATAD2, ATAD3A, ATAD3B, ATAD3C, ATE1, ATF5, ATG101, ATG3, ATG4A, ATOH8, ATP1B3, ATP5MC1, ATP5MC3, ATP5ME, ATP5MK, ATP5PF, ATP6V0A2, ATP6V0D1, ATP6V0E2, ATPSCKMT, ATR, ATRIP, AUNIP, AURKAIP1, AXIN2, B3GALNT1, B3GALT6, B3GNT2, B4GALT5, BAG1, BAG2, BAK1, BARD1, BATF3, BAZ1B, BCAS2, BCCIP, BCL2L11, BCLAF1, BCR, BCS1L, BDH1, BDNF, BEND3, BEX3, BICDL1, BID, BIRC5, BLM, BLMH, BLOC1S2, BLVRA, BMAL2, BOP1, BPGM, BRCA1, BRCA2, BRD7, BRF1, BRICD5, BRIP1, BRIX1, BRME1, BRMS1, BRMS1L, BST2, BYSL, C11orf58, C12orf43, C12orf60, C19orf25, C19orf47, C1QBP, C1orf122, C1orf216, C1orf74, C3orf52, C4orf46, C5orf22, C5orf34, C7orf25, C8orf33, C8orf76, C9orf78, CA2, CABLES1, CABLES2, CACTIN, CACYBP, CAD, CALM1, CALML4, CASKIN2, CASP3, CASP6, CASP8AP2, CBX2, CBX3, CBY1, CCDC13, CCDC137, CCDC138, CCDC142, CCDC18, CCDC51, CCDC59, CCDC66, CCDC69, CCDC71, CCDC71L, CCDC86, CCDC97, CCNB1, CCND3, CCNE1, CCNE2, CCNJ, CCNO, CCNQ, CCT2, CCT5, CCT6A, CD22, CD2BP2, CD83, CDC123, CDC25A, CDC37L1, CDC45, CDC6, CDC7, CDCA4, CDCA5, CDCA7, CDK11B, CDK2, CDK5RAP1, CDKN2AIP, CDX2, CEBPA, CEBPZ, CENATAC, CENPB, CENPI, CENPM, CENPN, CENPO, CENPP, CENPQ, CENPU, CENPV, CENPW, CEP162, CEP41, CEP76, CEP78, CFAP298, CFL2, CGRRF1, CHAC2, CHAF1A, CHAF1B, CHAMP1, CHCHD3, CHCHD4, CHD4, CHEK1, CHID1, CHLSN, CHMP6, CHORDC1, CHPF, CHPF2, CHRNA5, CHST14, CHST2, CHUK, CIAO2A, CIAO3, CIAPIN1, CIP2A, CISD1, CISD3, CKAP4, CLCN1, CLCN7, CLDN23, CLN6, CLP1, CLPTM1L, CLSPN, CLUH, CMC2, CMPK2, CMSS1, CMTM6, CNDP2, CNOT9, CNP, CNPY2, CNPY4, COA1, COA7, COG2, COL9A2, COMMD2, COMMD4, COMMD5, COPRS, COPS3, COPS9, COQ3, COX14, COX17, CPLX1, CPSF2, CPSF4, CPSF6, CPT2, CPTP, CRELD2, CSE1L, CSF1, CSPP1, CSTF2, CSTF2T, CTNS, CTPS1, CTR9, CTRL, CTSC, CTU2, CWF19L1, CYB561A3, CYB5A, CYB5R5, CYCS, CYP1A1, CYP24A1, CYP26B1, CYREN, DAGLA, DARS2, DBNL, DBR1, DCAF13, DCK, DCLRE1A, DCLRE1B, DCPH1, DCTPP1, DDIAS, DDX1, DDX10, DDX19A, DDX20, DDX21, DDX28, DDX39A, DDX5, DDX51, DDX52, DDX56, DEGS1, DENND2B, DES, DFFA, DFFB, DGAT2, DGCR8, DHCR24, DHFR, DHODH, DHRS11, DHRS7B, DHX29, DHX30, DHX33, DHX35, DHX36, DHX37, DHX57, DHX9, DIMT1, DIS3L, DKC1, DLAT, DLD, DLX1, DMAP1, DNA2, DNAAF10, DNAAF19, DNAAF2, DNAH10, DNAJA1, DNAJB11, DNAJB12, DNAJC11, DNAJC15, DNAJC17, DNAJC30, DNAJC8, DNAJC9, DNMT1, DNTTIP2, DOC2B, DOHH, DOLK, DOLPP1, DPH2, DPH3, DPH6, DPH7, DPM1, DPY19L3, DPYSL5, DRC12, DSCC1, DSN1, DTD2, DTL, DTNBP1, DTYMK, DUS1L, DUSP12, DUSP2, DYNC2I2, DYNLL1, E2F1, E2F2, E2F3, E2F6, E2F7, E2F8, EBNA1BP2, ECHDC1, EDAR, EDNRA, EED, EEF1AKMT1, EEF2KMT, EIF1AX, EIF2AK2, EIF2B1, EIF2B2, EIF2B3, EIF2S1, EIF3J, EIF4E, EIF4G1, EIF5, EIF5B, ELAC1, ELAC2, ELOC, ELOVL3, ELOVL6, ELP6, EMC3, EMC8, EMG1, EMILIN2, EMP2, ENOPH1, ENTPD7, ENY2, EOGT, EOMES, EPN3, ERAL1, ERCC6L, ERCC8, ERH, ERICH5, ERVMER34-1, ESCO2, ESF1, ESS2, ETF1, ETV7, EWSR1, EXO1, EXO5, EXOG, EXOSC1, EXOSC2, EXOSC3, EXOSC4, EXOSC6, EXOSC8, EXOSC9, FAABTP, FAAP100, FAAP24, FABP6, FADD, FAIM, FAM111B, FAM124A, FAM135A, FAM20C, FAM222A, FAM241A, FAM53B, FANCA, FANCB, FANCE, FANCM, FAR1, FARP2, FARSB, FASTKD2, FASTKD3, FBXL18, FBXL6, FBXO22, FBXO30, FCRLB, FDX1, FDX2, FDXACB1, FEM1A, FEN1, FERMT1, FERMT3, FERRY3, FES, FGF18, FGF9, FGFBP1, FH, FHDC1, FICD, FIGNL1, FKBP3, FKBP5, FKBP7, FKBPL, FKRP, FLAD1, FOXF1, FOXK2, FOXM1, FOXRED1, FOXRED2, FRAT1, FRAT2, FRMD8, FSAF1, FSIP1, FSTL5, FTSJ3, FUBP1, FUS, FUT2, FZD1, FZD9, G3BP1, GABPB1, GABRQ, GAL, GAR1, GATA2, GBA1, GBX2, GCDH, GCH1, GCHFR, GDAP1, GEMIN4, GEMIN6, GEN1, GET3, GFM1, GFUS, GGCT, GINS1, GINS2, GINS3, GINS4, GLA, GLB1L, GLI1, GLMN, GLRX2, GLRX3, GLRX5, GLYR1, GMNN, GMPPB, GNA12, GNAZ, GNPDA1, GOLIM4, GOLM1, GON7, GOSR2, GOT2, GPAM, GPATCH3, GPATCH4, GPC1, GPCPD1, GPD1, GPD1L, GPER1, GPR19, GPR20, GPRIN1, GRHL1, GRIN1, GRWD1, GSKIP, GTF2A2, GTF2H2, GTF3C6, GTPBP10, GTPBP4, GYG1, H2AX, H2AZ1, H3-3B, HACD2, HACD3, HARBI1, HASPIN, HAT1, HAUS1, HAUS2, HAUS5, HAUS6, HAUS7, HAUS8, HCCS, HCN4, HDHD3, HEATR3, HECW2, HELLS, HEMK2, HERC2, HES6, HGH1, HHEX, HIBCH, HIF1A, HIGD1A, HIRA, HMCES, HMGB3, HMGCS1, HNRNPA0, HNRNPAB, HNRNPDL, HNRNPF, HNRNPM, HNRNPR, HNRNPU, HOXA11, HOXB7, HOXC13, HPF1, HPS6, HSD11B2, HSD17B10, HSP90AA1, HSPA12A, HSPA14, HSPA1A, HSPA1B, HSPA1L, HSPA2, HSPA4, HSPA8, HSPA9, HSPBAP1, HSPBP1, HSPH1, HTATSF1, HTR1B, HYLS1, ICMT, ICOSLG, ID3, IDE, IDH3A, IDNK, IFI30, IFI35, IFIT1, IFRD2, IFT54, IFT56, IGFLR1, IGSF9B, IL17RB, IL21R, IL22RA1, ILF2, ILKAP, IMMP1L, IMP4, IMPA1, INKA2, INPP5E, INSYN1, INTS12, INTS15, INTS7, IPO9, IQCC, IQCE, IQGAP2, IRAK1BP1, ISCU, ISL1, ISM1, ISOC1, ITGAE, ITIH4, ITPRIPL1, IVD, JMJD4, JMJD8, JPH1, KANK2, KBTBD6, KBTBD8, KCNK13, KCNS3, KCTD17, KCTD2, KDM8, KEAP1, KHDC1, KHK, KIAA0232, KIAA0930, KIAA1586, KIF1C, KIF20B, KIF24, KIF26A, KIF2A, KIF9, KIFBP, KIN, KLC2, KLHDC4, KLHDC8B, KLHL13, KLHL18, KLHL25, KLHL42, KLHL8, KPNA1, KRT20, KRT23, L3MBTL2, LACTB2, LAD1, LAIR1, LAMA2, LAMTOR1, LARP4, LARS2, LCMT2, LENG1, LEO1, LEPROTL1, LETM1, LFNG, LIAT1, LIN52, LINGO1, LLPH, LMCD1, LMNB1, LONRF2, LONRF3, LOXL3, LRIG3, LRP3, LRR1, LRRC14, LRRC45, LRRC47, LRRC57, LRRC59, LRRC75A, LRRC8B, LRRC8C, LRRC8D, LRRCC1, LRRN2, LRWD1, LSG1, LSM1, LSM10, LSM6, LTBR, LTO1, LTV1, LUC7L, LYAR, LYL1, LYNX1, LYRM2, LYSMD4, LZTS1, MACROH2A1, MAD1L1, MAD2L1, MAEA, MAFA, MAGEE1, MAGOH, MAGOHB, MAK16, MALL, MAMLD1, MANEAL, MAP1A, MAP6D1, MAP7D1, MAPDA, MAPK4, MAPK8IP2, MAPRE1, MAPRE2, MARS2, MARVELD3, MASTL, MBLAC1, MCAT, MCIDAS, MCM10, MCM2, MCM3, MCM4, MCM5, MCM6, MCM7, MCM8, MCM9, MCMBP, MCOLN1, MCOLN3, MED10, MED17, MED22, MED31, MELK, MESD, MESP2, METTL1, METTL13, MFAP3L, MFN1, MFN2, MFSD2A, MGME1, MICAL3, MICALL1, MICU2, MID1IP1, MIF4GD, MINPP1, MIPEP, MIS12, MIS18A, MKKS, MKX, MLKL, MLYCD, MMACHC, MMS22L, MNS1, MOCOS, MOCS3, MON1A, MPC1, MPDU1, MPHOSPH10, MPHOSPH6, MPHOSPH8, MPP7, MPV17L2, MPZL1, MREG, MRFAP1L1, MRM1, MRM2, MRM3, MRPL1, MRPL12, MRPL13, MRPL14, MRPL15, MRPL16, MRPL18, MRPL20, MRPL27, MRPL28, MRPL3, MRPL30, MRPL32, MRPL35, MRPL38, MRPL4, MRPL40, MRPL46, MRPL47, MRPL49, MRPL52, MRPL57, MRPL58, MRPS11, MRPS12, MRPS16, MRPS17, MRPS18A, MRPS18C, MRPS23, MRPS26, MRPS28, MRPS7, MRTO4, MSANTD4, MSH2, MSH6, MSRB1, MSX1, MSX2, MTARC1, MTBP, MTERF1, MTERF2, MTERF3, MTG1, MTG2, MTMR6, MTOR, MTPAP, MTRES1, MTRF1L, MTX2, MUC13, MUL1, MUTYH, MVB12B, MYB, MYBBP1A, MYBL2, MYD88, MYH3, MYO19, NAA10, NAA15, NAA16, NAA20, NAA40, NAA50, NAA60, NAE1, NAF1, NAGK, NAGPA, NALF2, NAP1L5, NAPA, NAPEPLD, NARS1, NASP, NAT1, NBN, NCAPD3, NCAPH, NCAPH2, NCBP1, NCBP3, NCDN, NCLN, NCOA5, NDOR1, NDUFAF1, NDUFAF2, NDUFAF4, NDUFAF5, NDUFAF6, NDUFAF8, NDUFB2, NDUFB3, NDUFB6, NDUFS1, NDUFS5, NDUFS6, NECAB3, NECTIN1, NEDD1, NEK4, NFKBIB, NGDN, NHERF1, NHSL1, NIP7, NIPA2, NIPAL1, NKIRAS1, NKX3-1, NLRC5, NLRP2, NLRP4, NMI, NOC4L, NOL11, NOL6, NOL7, NOLC1, NOM1, NOP16, NOP2, NOP56, NOP58, NOPCHAP1, NPAT, NPLOC4, NR2C2AP, NRARP, NRGN, NSDHL, NSL1, NSMAF, NSMCE4A, NSUN2, NTHL1, NTMT1, NTSR1, NUCLEOLIN, NUDC, NUDCD1, NUDT16L1, NUDT5, NUDT9, NUFIP1, NUP107, NUP35, NUP42, NUP43, NUP50, NUP54, NUP85, NUP93, NXPE3, NXT1, OAS3, OBI1, ODC1, OGFOD1, OGFOD3, OGG1, OPLAH, ORAI1, ORAI2, ORC5, ORC6, ORMDL2, OSBPL11, OSR2, OSTM1, OTUD6B, OXCT1, OXLD1, OXNAD1, PA2G4, PACC1, PACRGL, PACSIN3, PADI3, PAGR1, PAK1IP1, PAK6, PALB2, PANK1, PAQR3, PAQR4, PARP1, PARP12, PARP9, PARPBP, PARS2, PASK, PAXX, PBDC1, PBK, PBLD, PCGF6, PCNA, PCNX3, PCSK7, PCYOX1L, PCYT1A, PCYT2, PDCD2L, PDCL3, PDE12, PDE6D, PDE7A, PDHA1, PDIK1L, PDRG1, PDSS1, PDX1, PEG10, PELI3, PET117, PFDN1, PGAM5, PGAP6, PGBD1, PGBD2, PGF, PGP, PHAX, PHB1, PHETA1, PHF23, PHF5A, PHLPP2, PHOSPHO1, PHTF1, PIGK, PIGM, PIGQ, PIGW, PIGX, PIK3R3, PIK3R4, PIN4, PINX1, PIP5K1C, PITHD1, PITPNA, PITX1, PKD2, PKIA, PKMYT1, PLAA, PLCL2, PLEKHA6, PLEKHD1, PLEKHF1, PLEKHJ1, PLPPR4, PMM2, PMS1, PNO1, PNP, PNPT1, POGK, POGLUT1, POGLUT2, POLA1, POLA2, POLD3, POLDIP2, POLE, POLE2, POLE3, POLE4, POLR1A, POLR1B, POLR1F, POLR1G, POLR2D, POLR2F, POLR2K, POLR3B, POLR3C, POLR3F, POLR3G, POLR3H, POLR3K, POMP, POMT2, POMZP3, POP1, POP4, POP5, PPARGC1B, PPCDC, PPHLN1, PPID, PPIF, PPIH, PPIL1, PPM1G, PPP1R1A, PPP2CA, PPP2R1B, PPP4R1, PPP6R3, PPRC1, PRF1, PRIM2, PRIMA1, PRIMPOL, PRKAB1, PRKACB, PRMT3, PRMT6, PRMT7, PRORP, PROSER1, PRPF19, PRPF31, PRPF4, PRPS1, PRR19, PRR22, PRRT3, PRXL2B, PSAT1, PSEN2, PSKH1, PSMA3, PSMA4, PSMA5, PSMA7, PSMB10, PSMB2, PSMB5, PSMB9, PSMC2, PSMC3IP, PSMC4, PSMC5, PSMD1, PSMD11, PSMD12, PSMD14, PSMD6, PSMD7, PSME2, PSME3, PSMG1, PSMG3, PSPC1, PTGER2, PTGES2, PTP4A1, PTPMT1, PTRH1, PTS, PUF60, PUM3, PUS1, PUSL1, PWP2, PWWP3B, PXMP4, PYCR2, PYCR3, PYGB, PYM1, QDPR, QRICH2, QTRT2, RAB15, RAB23, RAB27B, RAB35, RAB36, RABEP1, RABL6, RAD1, RAD18, RAD51, RAD51AP1, RAD51C, RAD54B, RAD54L2, RADX, RAE1, RALA, RANBP1, RANBP2, RANBP3, RANGAP1, RAP1B, RASGEF1C, RBBP5, RBBP8, RBBP9, RBL1, RBM12B, RBM17, RBM45, RBP1, RBPMS2, RCAN1, RCBTB1, RCBTB2, RCC1, RCC1L, RCC2, RCL1, RDH10, RESF1, REV3L, REXO2, REXO4, RFC2, RFC3, RFC4, RFC5, RFK, RFWD3, RFXAP, RGL1, RGMA, RGS2, RHBDD2, RHBDD3, RHBDL3, RHOB, RHOBTB2, RHOG, RIBC2, RIOK1, RIOX1, RIOX2, RIPK1, RLIG1, RMC1, RMDN3, RMI2, RMND5B, RNASEH1, RNASEH2B, RND1, RNF145, RNF166, RNF25, RNF34, RP9, RPA2, RPF1, RPIA, RPP25, RPP25L, RPP38, RPP40, RPS19BP1, RPS6KA4, RPS6KB1, RPS6KL1, RPUSD1, RPUSD2, RRM2, RRN3, RRP1, RRP15, RRP1B, RRP36, RRP7A, RRP9, RRS1, RTCB, RTL6, RTN4IP1, RTN4R, RTN4RL1, RUSC1, RUVBL1, RWDD1, RWDD2B, RXYLT1, S1PR5, SAC3D1, SACK1H, SACM1L, SACS, SAE1, SAMD15, SAMD5, SAMHD1, SAPCD2, SARM1, SAXO6, SCAMP5, SCARA3, SCML1, SCN4A, SCO1, SCO2, SCRIB, SDAD1, SDC1, SDF2L1, SDHAF2, SDR42E1, SDSL, SEC23IP, SECTM1, SELENOI, SELENOT, SEMA3G, SENP1, SEPHS1, SERPINB8, SESTD1, SETD6, SETMAR, SF1, SF3A3, SF3B4, SFPQ, SFR1, SFXN2, SFXN5, SHMT1, SHPK, SHQ1, SHROOM1, SIGMAR1, SIRAL1, SIRPA, SIVA1, SIX1, SIX2, SKA1, SKA3, SKP2, SLBP, SLC10A4, SLC16A1, SLC16A14, SLC19A1, SLC1A4, SLC25A10, SLC25A13, SLC25A15, SLC25A17, SLC25A19, SLC25A32, SLC25A33, SLC25A35, SLC25A44, SLC25A46, SLC25A48, SLC27A4, SLC27A5, SLC29A1, SLC29A3, SLC2A6, SLC2A8, SLC30A6, SLC31A2, SLC35B1, SLC35B4, SLC35C1, SLC35E4, SLC35F6, SLC35G1, SLC36A1, SLC38A12, SLC38A7, SLC38A9, SLC39A3, SLC43A2, SLC43A3, SLC45A4, SLC4A11, SLC52A2, SLC5A6, SLC61A1, SLC66A1, SLC68A1, SLC6A17, SLC6A9, SLC71A2, SLC7A2, SLC7A6, SLC9A2, SLF1, SLIRP, SMAD1, SMC1A, SMC6, SMCO4, SMG8, SMIM12, SMIM13, SMPD2, SMUG1, SMYD4, SNAPC5, SNF8, SNN, SNPH, SNRNP25, SNRNP35, SNRNP40, SNRPB2, SNRPC, SNRPD1, SNRPD3, SNRPE, SNRPF, SNRPG, SNX18, SNX19, SNX22, SOCS4, SOX18, SOX4, SP5, SPA17, SPAG1, SPARC, SPATA2, SPATA2L, SPATA33, SPC24, SPC25, SPDL1, SPHK1, SPHK2, SPINDOC, SPOUT1, SPPL2A, SPR, SPRING1, SPRTN, SPRYD4, SPSB2, SPSB4, SRA1, SRBD1, SRFBP1, SRM, SRP19, SRPK1, SRPRB, SRR, SRSF10, SRSF2, SRSF3, SRSF6, SRSF7, SRSF8, SS18L2, SSB, SSBP1, SSNA1, SSTR5, SSX2IP, ST3GAL2, STARD7, STEAP1, STIM2, STIP1, STK33, STK38L, STMN1, STRIP2, STX18, STX3, SUB1, SUCLA2, SUMO3, SUN3, SUOX, SUPT16H, SURF2, SURF6, SUV39H1, SUV39H2, SUZ12, SVIP, SWSAP1, SYT13, TACC1, TACC3, TACO1, TADA2A, TAF13, TAF15, TAF1A, TAF3, TAF5L, TAF9B, TANGO2, TANGO6, TAP2, TARDBP, TASOR2, TATDN3, TBC1D30, TBC1D31, TBCCD1, TBL3, TBX3, TCF19, TCF7, TCHP, TCOF1, TCTA, TDP2, TEAD2, TEAD4, TECPR2, TEDC1, TEDC2, TEFM, TELO2, TEX2, TEX261, TEX30, TFAM, TFAP2E, TFB2M, TFCP2L1, TFDP1, TFRC, TGFBRAP1, TGS1, THAP12, THAP7, THEM4, THEM6, THTPA, TIGAR, TIGD1, TIGD2, TIGD5, TIMCC, TIMELESS, TIMM10, TIMM10B, TIMM13, TIMM17A, TIMM22, TIMM23, TIMM23B, TIMM8A, TIMM8B, TIPIN, TIRAP, TLCD1, TLCD3A, TMA16, TMA7, TMEM109, TMEM121, TMEM126B, TMEM129, TMEM138, TMEM139, TMEM147, TMEM151A, TMEM165, TMEM177, TMEM186, TMEM198, TMEM200A, TMEM201, TMEM203, TMEM208, TMEM209, TMEM216, TMEM218, TMEM33, TMEM37, TMEM38A, TMEM70, TMEM97, TMEM9B, TMPO, TMT1A, TMT1B, TMX3, TNFSF18, TNIP2, TNRC6A, TOE1, TOMM40, TOMM40L, TOMM5, TONSL, TOP3A, TOPORS, TOR1A, TOR3A, TP53I3, TP53RK, TP73, TPRKB, TRA2A, TRA2B, TRAF2, TRAF5, TRAIP, TRAK2, TRANK1, TRAPPC10, TRAPPC13, TRAPPC14, TRAPPC3, TRAPPC4, TRDMT1, TRIM11, TRIM14, TRIM26, TRIM35, TRIM37, TRIM45, TRIM68, TRIP13, TRMT10C, TRMT2A, TRMT6, TRMT61A, TRNT1, TRPM2, TRUB1, TRUB2, TSEN15, TSEN2, TSFM, TSLIG1, TSLIG3A, TSLIG3B, TSN, TSPAN3, TSR2, TSSC4, TST, TTC12, TTC22, TTF2, TTI1, TTI2, TTL, TTPA, TTPAL, TTYH2, TUBA1B, TUBA8, TUBB, TUBB2A, TUBB4A, TUBB4B, TUBG1, TUBGCP5, TXNDC9, TXNL4B, TYW2, U2AF1, UBB, UBE2A, UBE2D1, UBE2G2, UBE2J2, UBE2N, UBE2T, UBIAD1, UBLCP1, UBN1, UBR7, UBTF, UBXN2A, UCHL5, UCK1, UCK2, UCP2, UFD1, UHRF1, UMPS, UNC50, UNG, UPF3B, UQCC2, UQCC3, UQCC5, UQCRFS1, UQCRQ, URB2, URGCP, USB1, USH1G, USP1, USP14, USP18, USP31, USP38, USP39, USP45, UTP11, UTP14A, UTP14C, UTP15, UTP18, UTP20, UTP3, UTP4, UTP6, VANGL1, VASH2, VBP1, VDAC3, VEPH1, VKORC1L1, VMA12, VPS18, VPS25, VPS33A, VPS50, VRK1, VTI1A, VWA1, WARS1, WDHD1, WDR4, WDR43, WDR46, WDR5, WDR53, WDR5B, WDR62, WDR73, WDR74, WDR75, WDR76, WDR77, WDR81, WDR83, WNK2, WNT10B, WRAP53, WRAP73, XPA, XRCC2, XRCC3, XXYLT1, XYLB, YAE1, YARS2, YKT6, YTHDF2, YWHAH, ZBED2, ZBED3, ZBTB2, ZBTB24, ZBTB45, ZBTB9, ZC3H13, ZC3H14, ZC3H7B, ZCCHC10, ZCCHC17, ZDHHC14, ZFAND2A, ZFAND4, ZFP36L2, ZFTA, ZGLP1, ZHX1, ZIC5, ZMPSTE24, ZMYND11, ZMYND19, ZNF100, ZNF107, ZNF124, ZNF142, ZNF174, ZNF195, ZNF200, ZNF202, ZNF207, ZNF235, ZNF239, ZNF268, ZNF30, ZNF319, ZNF324, ZNF324B, ZNF326, ZNF346, ZNF35, ZNF365, ZNF367, ZNF410, ZNF425, ZNF48, ZNF485, ZNF544, ZNF551, ZNF552, ZNF554, ZNF57, ZNF572, ZNF576, ZNF584, ZNF587B, ZNF594, ZNF618, ZNF620, ZNF629, ZNF669, ZNF672, ZNF684, ZNF688, ZNF689, ZNF691, ZNF696, ZNF703, ZNF738, ZNF746, ZNF777, ZNF780A, ZNF780B, ZNF786, ZNF79, ZNF81, ZNG1E, ZNHIT6, ZSCAN5A, ZW10, ZWILCH, ZWINT

Column: 41467_2021_21687_MOESM8_ESM.xlsx-B_HCT116_HIF1Ako-Unnamed_9
Caption: response and subsequent changes in steady-state mRNA levels at 24 h hypoxia (Supplementary Data **5**)  Supplementary Data 5
Genes (1531): AADAC, AARS1, ABCA2, ABCA7, ABCC3, ABHD4, ABI2, ABL2, ABTB3, ACACA, ACAT2, ACBD3, ACLY, ACSL3, ACSL4, ACSS2, ACTA1, ACTA2, ACTC1, ACTG1, ACTG2, ADAM17, ADAM9, ADAMTS7, ADAT2, ADGRB1, ADGRB2, ADGRG2, ADGRG6, ADIPOR1, ADIPOR2, ADM, ADRA2A, AFF4, AGAP1, AGER, AGO2, AGO3, AGPAT4, AGRN, AHCY, AHCYL1, AHDC1, AHI1, AHNAK, AKAP12, AKAP8L, AKIRIN2, ALCAM, ALDH2, ALDH6A1, ALDH8A1, ALDOA, ALDOC, ALOXE3, ALPK1, ALS2, ALS2CL, AMN1, AMY1A, ANGPTL4, ANKHD1, ANKRA2, ANKRD10, ANKRD18A, ANKRD29, ANKRD30BL, ANKRD33B, ANKRD36, ANKRD37, ANKRD9, ANKZF1, ANLN, ANO8, ANXA2, ANXA3, AOC2, AOC3, AP1S3, APBB2, APOBEC3D, APOE, APOLD1, APP, ARB2A, AREG, ARFGAP1, ARFGAP3, ARFGEF3, ARG2, ARHGAP19, ARHGAP23, ARHGAP33, ARHGAP42, ARHGAP45, ARHGEF19, ARHGEF4, ARHGEF5, ARID3A, ARID3B, ARIH1, ARK2N, ARL5B, ARL6IP1, ARNT, ARRDC3, ARSK, ARTN, ASAP2, ASNS, ASPH, ASPHD1, ATAD1, ATAD5, ATAT1, ATF2, ATF3, ATF4, ATF7, ATF7IP2, ATG101, ATG12, ATG16L2, ATG9B, ATOSB, ATP11B, ATP1A1, ATP2B1, ATP2C1, ATXN1, ATXN2, ATXN2L, ATXN3, AURKC, AVPI1, AXDND1, AXL, B4GALT3, BAG6, BAIAP2L1, BANP, BAZ2A, BBC3, BBX, BCL3, BCL6, BCO2, BET1, BHLHE40, BICD1, BICDL1, BIRC3, BLOC1S3, BLTP1, BMAL1, BMERB1, BMP1, BNIP1, BNIP3L, BRAF, BRD2, BRSK1, BRWD3, BTG1, C11orf68, C16orf46, C1GALT1, C1QTNF12, C1orf174, C8orf58, C9orf72, CA5B, CACNB4, CALR, CALU, CAMK2D, CAMK2N1, CAMKK1, CAMLG, CANX, CAPG, CAPRIN2, CARS1, CASK, CASP9, CAST, CASTOR1, CAV1, CAV2, CBFA2T2, CBLB, CBX5, CCDC107, CCDC112, CCDC186, CCDC28B, CCDC6, CCDC61, CCDC81, CCDC85B, CCDC9, CCN1, CCNB1IP1, CCNG2, CCNI, CCNL1, CCSAP, CCSER2, CD109, CD247, CD55, CD68, CD72, CD9, CDA, CDC25B, CDCP1, CDH1, CDH26, CDK10, CDK2AP2, CDK5RAP3, CDKN1A, CDKN1B, CDKN1C, CDKN2B, CDKN2D, CDR2, CEBPB, CEBPG, CECR2, CELF1, CEP112, CEP152, CEP44, CEP57, CEP85, CEP85L, CEP97, CFAP45, CFAP53, CGN, CHAC1, CHD2, CHD3, CHD7, CHKA, CHP1, CHST11, CHST15, CIB1, CIT, CITED2, CKAP5, CKS2, CLASRP, CLCN6, CLDN4, CLDN7, CLDND1, CLEC11A, CLEC4A, CLIC4, CLIP4, CLK1, CLK3, CLK4, CLMN, CLOCK, CMIP, CMTM4, CMYA5, CNN3, CNOT1, CNOT6L, COG5, COL12A1, COL13A1, COL4A3, COL4A4, COLEC11, COPB1, COPG2, CORIN, CPA4, CPB2, CPD, CPEB3, CREB3L2, CREBRF, CRELD1, CRHR1, CRIM1, CRKL, CRY1, CRY2, CSAD, CSNK1E, CSNK2A1, CSNK2A3, CSRNP1, CSRP2, CTBP2, CTH, CTIF, CTNNAL1, CTSK, CUL4B, CUL7, CWC25, CXADR, CXXC1, CYFIP1, CYP27B1, CYP4F11, CYP4F3, CYP51A1, DACT1, DACT3, DBP, DCAF1, DCAKD, DCP2, DCUN1D3, DDHD1, DDIT3, DDIT4, DDN, DDR2, DEAF1, DEDD2, DENND1A, DENND3, DENND5A, DESI2, DGKD, DGKH, DHCR7, DHH, DHRS3, DIAPH2, DIAPH3, DLG4, DMTF1, DNAJB4, DNAJB5, DNAJB9, DNAJC1, DNAJC25, DNAJC3, DNHD1, DNMBP, DOCK11, DOCK3, DOCK6, DOCK9, DONSON, DOP1B, DPM3, DR1, DRC1, DRD4, DRP2, DST, DTNB, DUSP1, DUSP16, DUSP5, DUSP6, DUSP8, DYM, DYNC1H1, DYRK1A, EDA, EDEM1, EEF1AKMT3, EEF2, EFHC1, EFNA3, EGFR, EGR1, EID3, EIF1, EIF2AK3, EIF4A2, EIF4B, ELAPOR2, ELAVL3, ELF3, ELK3, ELK4, ELL, ELL2, ELOA, ELOVL5, ELOVL7, EMD, EML6, EMP1, ENAH, ENO2, EOLA2, EPB41, EPG5, EPHA2, EPRS1, EPS15, EPS8L1, EREG, ERG28, ERI1, ERMP1, ERN1, ERO1A, ERO1B, ERP44, ERRFI1, ESRP1, ESRP2, ETV5, EXOC4, EXOC6B, EXPH5, EYA3, EZH1, EZR, F11R, FAM117B, FAM131A, FAM193B, FAM3C, FAM76B, FAM8A1, FASN, FAT4, FBLN2, FBN1, FBXL2, FBXL20, FBXO11, FBXO27, FBXO44, FBXW7, FCHSD2, FDFT1, FDPS, FEM1C, FGD6, FGFR1, FHIP1A, FHIP1B, FHIP2A, FHL1, FHL2, FKBP14, FLNA, FLNB, FLNC, FLYWCH1, FMNL1, FMNL2, FNBP1, FNDC3B, FNIP1, FOS, FOSB, FOSL1, FOSL2, FOXD1, FOXK1, FOXN2, FOXO3, FOXO6, FRAS1, FRZB, FTL, FYN, GAB2, GABARAPL1, GABBR1, GADD45A, GADD45B, GALNT3, GAN, GAPDH, GBF1, GCLC, GDA, GDF15, GDI1, GEM, GFOD1, GFPT1, GIGYF2, GIPR, GJB3, GKAP1, GLIS2, GLUD1, GLUD2, GNA13, GNAQ, GNRH1, GOLGA2, GOLGA3, GOLGA7B, GOLT1B, GOT1, GPATCH2L, GPBP1, GPBP1L1, GPCPD1, GPI, GPR155, GPR3, GPRC5A, GRB7, GREB1L, GRID1, GRK5, GSDMB, GSK3B, GTF2E2, GTPBP1, GUCA1B, H1-2, H1-4, H2AC20, H2AC25, H2AC6, H2BC11, H2BC17, H2BC21, H2BC26, H3C10, H6PD, HABP4, HAPLN3, HAPSTR1, HBEGF, HBP1, HCN2, HCN3, HDAC5, HDAC6, HDAC9, HECA, HELB, HERC3, HERC4, HERPUD1, HES1, HES4, HIF1A, HILPDA, HIVEP2, HK2, HLA-A, HMBOX1, HMGCR, HMGCS1, HNRNPA3, HNRNPCL2, HNRNPU, HOXB4, HOXB9, HPCA, HPCAL1, HSD17B12, HSD17B7, HSF4, HSP90B1, HSPA5, HUS1, HYCC2, HYOU1, HYPK, IARS1, ICA1, ICAM5, IDH2, IDI1, IDS, IER3, IFFO2, IFRD1, IFT140, IFT172, IGF1R, IGF2BP2, IGFBP6, IGIP, IGSF8, IL11, IL12A, IL1RAPL1, IL6R, ILRUN, INAFM1, ING1, INHBA, INO80D, INPP4B, INPP5F, INSIG1, INSIG2, INSR, INTU, IQCB1, IQGAP1, IQGAP3, IRF2BP2, IRF6, IRF7, IRGQ, IRS2, ISG15, ISG20, ISL2, ITCH, ITGA2, ITGA6, ITGB1, ITGB8, ITPKC, ITPR1, ITPR3, ITPRID2, IVNS1ABP, IZUMO4, JADE3, JAG1, JAK1, JAK3, JARID2, JAZF1, JDP2, JMY, JUN, JUNB, JUND, KANSL1L, KANTR, KATNBL1, KCMF1, KCND1, KCNH2, KCNJ11, KCNJ14, KCNK6, KCTD7, KDM1B, KDM3A, KDM4B, KDM5C, KDM6A, KDM6B, KHDC4, KHDRBS3, KIAA1328, KIAA1671, KIAA1958, KIF1B, KIFAP3, KIFC3, KLC4, KLF12, KLF4, KLF6, KLF9, KLHDC10, KLHL11, KLHL15, KLHL24, KLHL28, KLHL9, KLK10, KLK14, KMT2C, KMT5A, KMT5C, KPNA6, KRT15, KRT19, KRT4, KRT8, KRT80, KRT86, KRTAP2-3, KTN1, KYAT1, L3MBTL1, LAMB1, LAMB2, LAMB3, LAMC1, LAMC2, LARP1B, LARS1, LATS2, LCAT, LCORL, LDLR, LENG8, LEPR, LGR4, LIF, LIG3, LIN7C, LIPG, LIX1L, LMAN1, LMO7, LMTK3, LNX2, LONRF1, LOXL2, LOXL4, LPCAT4, LPIN1, LPP, LRATD2, LRFN4, LRIG2, LRP1, LRP10, LRP8, LSM12, LSMEM1, LTBP1, LTBP4, LTN1, LURAP1L, LVRN, LY9, LYSMD1, LYSMD3, LYST, MACF1, MAFF, MAFG, MAFK, MAN2A1, MAN2A2, MAN2C1, MANF, MAOA, MAP1B, MAP1LC3B, MAP1LC3B2, MAP2K5, MAP3K13, MAP3K14, MAP3K2, MAP7D2, MAPK11, MAPK15, MAPKAPK2, MAPRE3, MARCKS, MARF1, MARK4, MAST1, MBD1, MBD5, MBD6, MBNL2, MBOAT2, MCF2L2, MCU, MDFIC, MDM2, MDM4, ME1, MED12L, MED13L, MED8, MEF2D, MEGF6, MERTK, METTL24, METTL25B, MEX3B, MEX3C, MFGE8, MGAM, MGLL, MIB1, MICA, MICAL2, MICB, MID2, MIDEAS, MIDN, MIIP, MINDY2, MKLN1, MKNK2, MKRN1, MMP25, MMRN2, MMUT, MNT, MOB1B, MON1B, MORN4, MOSPD2, MPRIP, MPZL3, MRGBP, MSL1, MSL2, MSMO1, MSN, MSS51, MTHFD1L, MTHFD2, MTHFR, MTMR11, MTMR3, MTMR4, MTX3, MVD, MVK, MXD1, MXI1, MYDGF, MYEOV, MYH14, MYH7B, MYNN, MYO5B, MYOM1, MYSM1, MYT1, N4BP2, NAA25, NAALADL1, NAMPT, NANP, NAPB, NAT16, NBAS, NBEA, NBEAL1, NBR1, NCAPD2, NCAPG2, NCOR1, NCOR2, NDE1, NDEL1, NDRG1, NECTIN2, NEK2, NEK6, NEMP1, NEU1, NEU3, NF1, NFAT5, NFIA, NFIL3, NFKB2, NFKBID, NFYA, NGEF, NHS, NIBAN1, NKTR, NKX6-1, NMT2, NOAZFP, NOB1, NOCT, NOMO1, NOS1AP, NPC1, NPEPPS, NPNT, NPR3, NR1D1, NR1D2, NR2F1, NR2F2, NR4A1, NR4A2, NR4A3, NR6A1, NT5DC3, NT5M, NUCKS1, NXN, ODAD1, ODF2, OGT, OLFML2A, ONECUT2, OPHN1, OPTN, OR51B2, OR7D2, OS9, OSBPL6, OSBPL8, OSER1, OSGEP, OSGIN1, OTUB2, OTUD3, OTULIN, OVGP1, OXNAD1, P3H1, P4HA1, P4HA2, P4HB, PABPC1, PABPC3, PAG1, PAIP2B, PAK4, PALLD, PALS1, PAM, PAN2, PANK3, PANK4, PAQR5, PARD3, PARD6B, PARP2, PATJ, PATL1, PAWR, PBX3, PCGF1, PCK2, PCSK4, PCSK9, PCYT2, PDE8A, PDE9A, PDGFA, PDGFB, PDIA4, PDIA5, PDIA6, PDK1, PDLIM1, PDLIM2, PDP2, PEAR1, PEDS1, PELI2, PER1, PFDN2, PFKFB2, PFKP, PGM2L1, PGPEP1, PHC1, PHC3, PHF1, PHF20, PHF21A, PHF3, PHGDH, PHIP, PHKA1, PHKG1, PHKG2, PHLDA2, PHLDB3, PI4K2A, PIGA, PIGL, PIGN, PIK3C2A, PIM1, PIM2, PIM3, PINK1, PIP4K2A, PIP4P1, PIP5KL1, PITPNC1, PITPNM2, PJA2, PKD1, PKD1L2, PKM, PKN1, PLA2G6, PLAUR, PLCB4, PLCXD2, PLD6, PLEKHA8, PLEKHB2, PLEKHH2, PLEKHH3, PLK2, PLK3, PLPP5, PLXND1, PMAIP1, PNISR, PNP, PNPLA3, PNPLA8, PNRC1, POFUT2, POLDIP3, POLH, POLR3D, POMK, POTEE, POTEF, POTEI, POTEJ, POTEM, POU2F1, PPFIBP1, PPFIBP2, PPL, PPM1J, PPM1K, PPM1L, PPP1R12B, PPP1R15A, PPP1R15B, PPP1R3B, PPP2R2A, PPTC7, PRAG1, PRDM10, PRDM15, PRDM16, PREPL, PRKAA2, PRKAB2, PRKCA, PRKCE, PRKCI, PRKD2, PRKDC, PROSER2, PRPF38B, PRPF39, PRPF8, PRR5L, PRRC1, PRRG1, PRRT2, PRSS53, PRSS8, PRX, PSAP, PSAT1, PSD3, PTAR1, PTP4A1, PTPDC1, PTPN1, PTPN14, PTPRH, PTPRS, PXN, QKI, QPCTL, R3HDM2, RAB11FIP4, RAB11FIP5, RAB33B, RAB3A, RAB3B, RAB40C, RAB5A, RAB5B, RAB6A, RAB6C, RABGAP1L, RAD54L, RAD9A, RALGDS, RALGPS1, RALGPS2, RAPH1, RARA, RARG, RASA2, RASD1, RASSF1, RASSF5, RASSF7, RBCK1, RBM15, RBM20, RBM27, RBM33, RBM44, RBMS2, RBPJ, RC3H1, RCOR1, RDH16, RDM1, REL, RELB, RELT, REPS2, RFX1, RFX3, RGS10, RGS17, RGS2, RHBDD1, RHBDF1, RHBDL1, RHOF, RICTOR, RIMOC1, RIOK3, RIPK4, RLIM, RNASE1, RNASE4, RNF112, RNF168, RNF169, RNF215, RNF24, RNF44, RNMT, RO60, RPS10-NUDT3, RPS6KA5, RRAD, RRAS, RRM2, RSBN1, RSL24D1, RSPH3, RSRC2, RSRP1, RTTN, RUMY2, RXRB, RYBP, SAFB2, SAMD4A, SAP25, SAP30, SAT1, SAXO4, SBF2, SBNO1, SBNO2, SC5D, SCAI, SCAPER, SCD, SCG5, SCML1, SCML2, SDC4, SDF2L1, SEC14L1, SEC24A, SEC24C, SEC24D, SEC31A, SEC31B, SEC61A2, SEC63, SEL1L, SELENOI, SELENOK, SEMA3C, SEMA4B, SEMA4G, SEMA6A, SEMA7A, SENP7, SERGEF, SERINC1, SERINC3, SERINC5, SERP1, SERPINE1, SERTAD1, SERTAD2, SERTAD3, SESN2, SETD5, SETSIP, SEZ6L2, SGK2, SGTB, SH2D3A, SH2D5, SH3KBP1, SH3RF1, SHB, SHISA8, SIAH2, SIL1, SIX4, SLC12A4, SLC15A2, SLC17A9, SLC20A1, SLC22A17, SLC22A31, SLC25A1, SLC25A25, SLC25A27, SLC25A37, SLC25A40, SLC26A6, SLC27A1, SLC29A2, SLC2A12, SLC2A14, SLC2A3, SLC30A1, SLC30A7, SLC35A3, SLC35F3, SLC36A4, SLC38A2, SLC39A10, SLC3A2, SLC43A1, SLC45A1, SLC4A7, SLC6A6, SLC71A1, SLC75A1, SLC7A1, SLC7A11, SLC7A5, SLC9A7, SLC9B1, SLCO1B3, SLCO4A1, SLIT1, SLMAP, SMAD3, SMG9, SMIM14, SMIM29, SNAI1, SND1, SNORC, SNRPA, SNX27, SNX30, SNX31, SNX33, SOCS7, SORL1, SOX9, SP1, SPACDR, SPAG9, SPDEF, SPOPL, SPRY1, SPRY4, SPTY2D1, SPX, SQLE, SQSTM1, SREBF1, SREBF2, SRF, SRGAP1, SRRM2, SRSF4, SSTR3, ST3GAL3, ST6GALNAC4, STAG2, STARD4, STARD8, STC2, STEAP2, STK17B, STK24, STK39, STK40, STOX2, STUM, STX16, STX1A, STX6, STXBP1, SUGP2, SULT4A1, SUN1, SUN2, SUSD2, SVEP1, SYDE2, SYNE3, SYT1, SYVN1, TAF1D, TARBP1, TAX1BP1, TBC1D1, TBC1D10A, TBC1D17, TBC1D19, TBC1D20, TBC1D8, TBC1D8B, TBX19, TC2N, TCF7L1, TCF7L2, TEAD1, TEF, TENT5B, TEP1, TERF2IP, TES, TESK2, TEX29, TFE3, TGFA, TGFBR2, TGFBR3, TGIF1, THAP9, THBS3, THOC6, THSD4, TICAM2, TICRR, TIMM10B, TINAGL1, TIPARP, TJP2, TKT, TLE3, TMBIM1, TMCC2, TMED7, TMEM120A, TMEM135, TMEM158, TMEM167B, TMEM178A, TMEM225B, TMEM259, TMEM39A, TMEM41B, TMEM44, TMEM74B, TMEM81, TMEM8B, TMEM91, TMF1, TMSB10, TNFAIP3, TNFRSF10B, TNFRSF10D, TNFRSF13C, TNFRSF1A, TNFRSF21, TNFRSF6B, TNFSF9, TNIK, TNIP1, TNKS, TNXB, TOB1, TOP2A, TOP2B, TOR1AIP2, TOX2, TP53INP1, TP53INP2, TRIB1, TRIB3, TRIM2, TRIO, TRIP10, TRIQK, TRMT11, TSC22D2, TSC22D3, TSPAN5, TSPYL2, TTC14, TTC17, TTC3, TTC7B, TTLL1, TTLL3, TUBA1A, TUBE1, TUFT1, TUT7, TXNDC16, TXNRD1, U2AF1L4, UACA, UAP1, UBA7, UBALD2, UBAP1, UBE2C, UBE2E2, UBE2H, UBE2R2, UBN2, UBR4, UBR5, UBXN7, UFM1, UGCG, UHRF2, UNC13A, UNC5CL, UPP1, USO1, USP11, USP25, USP32, USP35, USP36, USP49, USP9X, UVRAG, VAMP2, VAT1, VCAN, VCL, VCPKMT, VEGFA, VGF, VPS13D, VWA7, VWDE, WARS2, WASF2, WDFY2, WDR27, WDR37, WHAMM, WHRN, WIPF2, WIPF3, WIPI1, WNT16, WNT4, WNT6, WNT7A, WNT7B, WWC1, WWC2, XBP1, XPNPEP3, XPOT, XPR1, XRN1, YARS1, YBX1, YIPF2, YOD1, YPEL1, YPEL2, YPEL5, ZBED6, ZBTB10, ZBTB11, ZBTB20, ZBTB21, ZBTB25, ZBTB3, ZBTB33, ZBTB34, ZBTB37, ZBTB41, ZBTB43, ZBTB44, ZBTB5, ZC3H6, ZCCHC7, ZDHHC9, ZFAND2B, ZFC3H1, ZFP36, ZFP36L1, ZGRF1, ZHX2, ZMAT3, ZMYM2, ZNF121, ZNF143, ZNF165, ZNF185, ZNF236, ZNF25, ZNF264, ZNF280C, ZNF333, ZNF335, ZNF385B, ZNF449, ZNF460, ZNF516, ZNF609, ZNF678, ZNF692, ZNF697, ZNF699, ZNF704, ZNF711, ZNF8, ZNF805, ZNF808, ZNF83, ZPR1, ZSWIM6, ZUP1, ZXDB
